Source: Rummagene, which extracts columns of genes from supplementary tables. Genes are given as human symbols even where the study used another organism, and not in the table's order.

Genes (7): ACO2, FH, IDH3B, OGDH, SDHA, SUCLA2, SUCLG1
Column: v1.xml-Table_1-Entrez_GeneSymbol

Paper: PMC7483535
